Paper: PMC6002929
Gene lists read by software from the paper's tables and supplementary files (Rummagene). Names were converted to human gene symbols, whatever the organism studied; row order is not kept.

Column: v1.xml-Table_IV-Gene
Genes (10): CYP24A1 CYP27A1 CYP27B1 CYP2R1 CYP3A4 DHCR7 GC LRP2 RXRA VDR
